Paper: PMC13599159
Source: Rummagene, which extracts columns of genes from supplementary tables. Genes are given as human symbols even where the study used another organism, and not in the table's order.

Column: v1.xml-Table_2-Mapped_gene
Genes (7): COL16A1 FBXL19 FOXK1 JAZF1 KRT222 RSPH6A RUNX3
